Paper: PMC9051626
Gene lists read by software from the paper's tables and supplementary files (Rummagene). Names were converted to human gene symbols, whatever the organism studied; row order is not kept.

Column: mmc3.xlsx-Mono-_multiallelic_samples-Unnamed_16
Caption: all samples, a total of 4,868 phosphorylated peptides (representing 3,717 unique peptides) were detected (**Table S2**)  Table S2: MS/MS data for all phosphorylated peptides used in this study, related to STAR MethodsSheet 1: The list contains phosphorylated peptides of length 12 to 25, identified across all 23 multiallelic samples from (Racle et al., 2019) and all 24 monoallelic samples from (Abelin et al., 2019). Sheet 2: The list contains phosphorylated peptides of length 12 to 25, identified across 7 samples from (Khodadoust et al., 2017). For all searchers a Peptide Score ≥40, a Delta Score ≥10, and a localization probability for phosphorylation >0.75 was applied. Phosphorylated residues are given in lowercase letters
Genes (2437): AGTPBP1, PRPF6, PPP1R18, AP3D1, ZSCAN18, EEA1, RHBDF2, BRME1, NDUFA1, TSG101, IRAG2, CD109, ZNF729, RUNDC3A, EXOC7, DSG4, DDX51, BTG4, SKA2, MEI1, RFTN1, ABCA13, MRTFA, FBXO5, CGN, CEP192, HEXB, FXYD5, P4HA1, DNAH1, EIF3A, ADGRD2, TENM3, SSRP1, LRRC3, LRRFIP2, OR13A1, AHNAK, EIF2S1, CNTN4, BAZ1B, FBXO10, TXNDC5, CIP2A, MECOM, RMDN3, YJU2B, OGN, RAE1, SQSTM1, AP3S2, PTPN14, NFX1, SLC26A5, IGSF22, ATN1, FZD6, UTRN, ERMP1, LAMA3, ATF3, DMAC2L, PPP4R3B, CKAP5, ETS1, NCOR1, RNF2, ZNF628, EIF4B, HKDC1, POPDC1, HSPB7, MYL5, ICAM5, SP2, LRRC8D, PARP16, TGFBI, QPCT, PCDHA5, FANCM, CECR2, CCDC6, NMBR, KRT7, SPAG17, RFC5, MYOF, CUL5, ABCB6, ARHGAP24, PKP4, WDR18, MROH2B, ARHGEF16, NHSL2, VEPH1, MTDH, BCLAF3, SERPING1, PLEKHG4, ACAP3, PTPN4, ELF1, CNNM3, OR11H4, IHO1, PAN2, NAT9, GRIN2A, DOP1A, HFM1, HSPG2, FANCD2, DRC3, WDR93, MYH1, SLC16A10, GLI2, PHF2, MRM3, OR4F6, GMIP, DHX33, PPIA, AGT, SLC24A1, IL2RG, OR2H1, TUBB2B, RPL35, CCL3, HSD11B1, TUSC1, SLITRK2, ANP32B, TNR, PAK5, LPCAT4, PRKDC, SDIM1, ZNF766, HEATR5A, DNAJC11, DPYSL4, DMXL1, PRMT2, DCP1A, SLC45A3, EPRS1, ESD, LAPTM5, DMD, SYDE2, SLC67A1, TSPYL5, SNX31, DOCK2, KCTD15, MTG1, AMPD3, RNF138, SLN, ZGRF1, RBM20, SZRD1, DHX30, STX19, POR, ABTB3, TTYH3, WDR46, PSMC6, TYW1, GYG1, ZDHHC5, CFAP251, ADAMTS12, IL4I1, SMPD1, PMEPA1, ISG20L2, PCDHGC5, GJA5, REV1, GPC3, MAP3K15, KYAT3, EVA1C, GPR153, GRIK5, PKP1, SHOC2, SLC4A7, PCLO, UBXN6, KLF11, HNF4A, PTPRC, DIP2B, CFAP46, ZNF511, KIF4B, GPR179, YRDC, DDX60, KLHDC3, AXIN2, SMARCC1, FNDC11, OR51B5, POLR1B, CYP20A1, PANX2, TRPC6, LOXL4, TTC13, HMG20B, MYO5A, NT5DC2, MANBA, ARRDC4, ELK3, FLRT1, CFB, PTPRR, NRDE2, NADSYN1, EFCAB13, CACNA2D1, ARMCX6, ZNF106, COQ8A, SPATA7, POT1, GOLGA1, CCDC170, CHL1, FOXP2, BBS12, NELFA, UBQLN4, OTOS, ARHGAP35, BTD, RNF214, ZNF549, FGD2, DNAH8, NCAPG2, OR10H1, POLD3, IQGAP2, NFIX, LAG3, SAP130, HMGCLL1, SPAM1, PRPF19, NINL, RAD54B, LYN, PIDD1, SPINK9, PIWIL2, FAM120B, CAMSAP1, LMNA, PTP4A3, YIPF3, ROBO4, ZBED6, ZNF721, NPIPB11, TUBGCP6, FBXO42, SLITRK5, CAVIN1, BRF2, AMZ2, ZBTB12, SLC35F2, NRF1, NPY1R, MELTF, MYO18A, SLC22A8, TLCD4, ANGPT4, ZXDC, GPX7, ATF6, RNF19A, SCAF4, CIT, LY9, C16orf54, SLC6A20, INTS2, FMN2, ENPP4, LRRC74B, ABCC4, DLK1, DDX43, TTC7B, FAM194C, KLHL6, DCTN5, ITGA9, GRAMD1A, CD96, SNAP91, ZNF408, ITIH3, ANO9, GABRG1, PPP1R12C, IL20RA, NDRG3, SIPA1L1, SNRNP25, ARHGAP8, ARMH4, TEAD1, ERN1, GLG1, FAM124A, FPGS, EML4, PDHB, FNBP4, ADRB2, CTCF, YIF1A, FER1L6, EPHA7, EIF4EBP1, CTIF, RUNDC1, POM121L2, PGAP6, RANBP3L, UNC79, SPMIP10, PLAGL1, ST8SIA4, MRM1, THADA, MYO10, ZFHX2, NWD2, MMP14, MAP3K1, ZHX1, TAGLN3, SLCO1A2, SMYD4, ARHGEF7, HTR3D, CAMSAP2, EIF4A3, HLA-DQA1, AK9, OR4X1, ATOH1, PAX5, BLTP3B, BCAR3, KMT2D, MAGEB3, PFDN1, XRN1, STK31, CPZ, SLC28A1, RIGI, ELK4, CELSR1, UTP4, TRAF5, GSS, PTH2R, LCN6, AARSD1, PPP1R15A, PSMD6, SPESP1, PSAPL1, PTPN3, NADK, PPP1R3A, OR51V1, SUCO, CCDC88A, DYSF, ZNF577, TOPBP1, CUX1, SRRM2, PPP2R3B, SLAIN2, ACO2, CA8, MATN1, ZG16, XIRP2, MED14, TRPS1, EVX1, ESYT1, ZNF865, ZBTB8B, NOLC1, PMVK, ASXL2, EFCAB6, RBM14, SDCCAG8, BTBD16, PSMD1, OTC, ABCB1, AEBP1, RPL11, RCC1L, OR2C3, ICOS, OR6B2, OR2Y1, OSGIN2, FOXL2NB, FRMPD1, TADA3, SERINC3, SNED1, SERPINF1, PCDH15, STX18, NRIP3, PSD3, USP29, SLIT3, AFAP1L2, ADCY9, LYSMD3, ANGPTL4, RAB41, SLC1A2, CEP295, GDPD1, KLF15, SLC4A3, PRPF3, FGD4, DAP3, ANKS1A, LRRN2, TNFRSF1B, TECPR2, STAG3, KLHL34, PPT1, TDRD12, CUL9, PKD2L1, MEP1A, SNCAIP, CLK1, GOLM2, HLA-A, WDR45B, TRRAP, USP9X, OTOA, OR9I1, MCMDC2, GIPC3, FAM8A1, SLC46A2, CDCA7, NT5C1B, HECW1, ITPR1, KIF14, KANSL1, SLC16A12, ARHGAP6, SCAMP2, BEND4, KCNAB1, DROSHA, JAK2, SRFBP1, MAP9, OR2M4, TEX28, ABHD10, ADD2, WDR89, SOX1, CSMD2, PIP4K2C, PTGIS, HTT, SERPINB8, RC3H1, TRPM8, SPPL2C, ABCC3, TPR, UBA3, CNTLN, ADAM23, ARHGEF10L, FAABTP, TTN, INTS9, SORBS2, CNGA3, NOC3L, ANKRD53, VCPIP1, DNAH7, LDHB, AMIGO2, KIF11, RASIP1, ABCA10, OR14K1, B4GALT6, PRSS16, DOCK10, BRWD3, WDR87, SPATA31A3, CLPTM1L, DRC7, PSD4, GLUD2, NLRP6, TMPRSS15, ZNF347, SLC25A35, PLCL2, TRIM13, DPH2, CEPT1, GDF7, NT5DC1, TFG, AOC1, LGR5, SEZ6, MUC16, CCP110, MARCKS, VCAM1, MTMR6, PRSS50, PAPPA2, LPCAT3, NFRKB, PCCA, CCDC88C, SLC22A31, DOCK1, CYP1A1, TAS2R10, ERCC3, FAF1, IL21R, DLGAP4, ARL1, MXRA5, GRID1, EXD3, CCDC18, AKAP9, TRIM2, CAVIN2, ITGA2B, TACC2, HMMR, PRAF2, SLC25A12, ZNF362, ALDH16A1, SPACA9, TRPV4, ARID5A, GLDC, CCDC138, PLAG1, PDP1, MBTPS1, FTSJ3, CFLAR, GBF1, TWNK, CACNG4, SLC9B1, LIG3, FANCA, EHBP1, DHX34, RARB, CD19, AIMP2, APC, TBC1D10B, TNFAIP3, GALNT3, SLC30A1, TRIP10, SMARCA2, CUL7, FHIP1B, LTC4S, SYT4, CCDC120, TNFSF13B, VIRMA, CPN1, TXNRD1, NYAP2, CCSER2, LRRC66, FCAMR, OR2B8, OSBPL11, E2F6, RBM5, CD4, WDCP, SLC2A12, XKR9, MAGEC1, CTNNAL1, CNTRL, COL16A1, PDE8B, HECTD3, LPAR5, RMDN1, ANKRD33B, TAF1L, FAT4, CFAP52, XPR1, SEC11C, NME6, ZNF300, ABCA12, HYDIN, DBF4B, SFMBT2, CLCN1, MAST1, FAM171A1, SLC9C2, CLEC17A, IGSF5, TTC3, MSH4, GRIK2, PSMD11, GBP6, WDR44, TGIF2LX, TOGARAM1, ZNF318, KIF23, EGFR, PRSS35, DLC1, NFIC, LRIT1, LAMA2, RASGRP1, CDIN1, PCK1, NHS, CENPC, GAS6, ABCB5, TRPV1, HSFY1, GRID2IP, GNLY, GPT2, HLA-C, DLGAP5, MAST3, EEPD1, WBP2NL, ABCC2, PKD1L2, HNRNPLL, PLS3, ZNF644, ZNF687, PREX2, ZNF516, ITGB4, NACA, KDM5D, IFT80, SNTG2, GAK, ACBD3, NELFB, RTKN, CSF2RB, DSCAM, NYNRIN, UBR4, MACF1, TEKT3, PIEZO1, HSFX1, IQUB, PKD1L3, ADGRG2, RGS18, PFKFB1, YJEFN3, IL31RA, TSC1, MDM4, DNAH6, CACNB1, BTLA, GRM7, MCPH1, ASXL1, ZNF487, LAMC3, ABO, PCNT, DARS1, RSPH4A, CAMTA2, TCOF1, PRCC, PC, APOA2, MIEF2, ANKH, PDE4DIP, SLC7A1, LRIT2, KCNG4, IFT70A, EXOC3, TSHZ3, TBATA, RAD52, MAP4K5, STARD9, XKR4, KLHL36, PFKFB4, SHC4, IGHMBP2, CETN3, MFF, SPTBN4, GJA8, SDF4, ANAPC1, PHYHIP, PAQR7, DOT1L, HDAC3, MRPS30, NKIRAS2, CST6, SH3RF1, NOSTRIN, FAM20B, DDX18, LPP, SLC38A4, MORC4, ADAMTS17, CENPA, SIM1, CELSR2, ZSCAN1, CAST, USP14, VPS13D, NLRP13, YTHDC1, CDK10, SEMA4B, FBL, SFRP4, COL7A1, DNAH3, USP16, PIK3C2B, GZMK, CHRNA4, TRIM6, NTN3, CRYGA, LRBA, SRCIN1, CD74, CLNK, ACAT1, KCNH6, GCC2, M1AP, PRDM15, TCP11, TINAGL1, TBX19, TAAR5, GAL3ST1, GARIN5B, TIMM21, CROT, DOLK, SLC38A9, BTBD7, EDRF1, KLF5, EVC2, SLC37A4, ARHGAP21, IGF2R, CCNB2, TIPE3, SYNE2, ALOX12, JADE3, PITPNC1, KIAA0319, P2RX3, COQ2, FLOT2, CACNA1A, RASAL3, USP51, ATP6V0A4, SLC23A3, BPNT2, TIGD3, WDR62, IFI35, C2CD3, SLC2A4, KALRN, SLK, TBCK, SOX21, PSEN1, PROKR1, MYOT, B4GAT1, RIC8B, LIN9, NUCB2, LONP1, SHANK2, ACSS2, GTF3C4, PTPRM, FCGBP, CCDC159, CALU, FBLN7, PPL, DOCK8, SMPD2, PLPPR2, PARP14, NLRC4, IL18, GRAMD2A, PRXL2A, ANXA6, TANC1, EVPL, NRCAM, RTTN, TP53TG5, NRXN2, SLC8A1, HTATIP2, SDHA, TARS1, TNPO3, PIK3R4, TKTL1, SHROOM2, AWAT1, PAPPA, AK8, KIDINS220, DNAJC13, EEF1G, FLCN, TH, MELK, PCDHGB5, FOXC1, KRT20, DCST1, AKAP3, CDAN1, LZTFL1, PCDH19, SPIN1, TOP1, ALMS1, ABCA4, OR5B12, ADH5, SLFN5, CENPE, RIC1, NME5, C1QTNF6, TLE2, STK36, F8, BARD1, SEMA4A, LACC1, NEB, OTOF, ESYT2, DOCK9, CKMT1A, EIF4G2, MYOM1, SEC31B, EMC1, COX10, BRCA2, FAR1, ARHGAP11A, MLH3, GCN1, INTS3, PPP1R13L, DMXL2, OXTR, CHGB, RBM12, SLC19A2, ABHD14A, CFAP58, MYBPC1, CDK1, NPHP1, USHBP1, NOL8, AFF2, LCOR, NCBP1, TRIM71, P2RX7, MAGED4, IL12RB2, USP32, N4BP2, MMP1, KRT8, SACK1F, NAIP, HCLS1, ZFP2, SPATA31F3, LRRC43, KIAA0319L, MAEA, MAP3K12, TMEM52, SERPINB6, IMPG2, AKAP11, BRD4, TAGAP, TXNDC16, NRXN1, L1CAM, MRPL19, WASHC5, PVRIG, NLRP12, ATG2A, KIF6, DCHS2, TRIM41, KIAA0825, ZCCHC14, DRC10, HPCAL1, NALF2, MKNK2, HTR7, IYD, IFT88, PROM1, NCDN, IL19, MAPK8IP1, NUTM1, KAT2A, LAMP3, HAO1, SI, SDK2, RP1, OR52E6, MT-ND6, HDAC7, ANKRD11, TDRD9, IPO4, PCDHGA11, RAD50, CHMP2B, DNAAF5, PDIA3, GPD2, MUC3A, SLC6A18, ARRDC5, R3HDML, HHLA2, SH3D19, SAXO6, CCT7, TNIP2, PDE6C, PRRG2, SLC25A48, GRIN2B, NDUFS4, TM6SF2, GPR149, BPIFB1, TAS1R2, H1-5, ACSBG2, ITGAD, NAV1, MUC5B, SUCNR1, FAM171B, INO80D, BTNL2, NBR1, RSF1, ESPL1, MAGED2, PLB1, CAP1, MLX, VAC14, IGSF1, TBC1D8B, ZNF385C, CRACR2A, VIPR1, PLSCR5, KAT2B, XRCC1, FAT2, PPP1R10, SHLD2, AP3M2, ACAP1, PLEKHG5, DYRK1A, MIA3, IL17RA, CDC40, CCDC150, HENMT1, TLN1, HIVEP2, NKRF, PLXNB2, FAT1, DUT, COL8A2, TRIM4, CCDC116, DUSP1, KCNJ1, OR4C6, TRIP11, MBD1, ALKBH8, TIMM23, PTGER3, MAU2, NEK10, CBLN2, RGN, UGT8, ZBTB41, ARAP2, ARHGEF18, BRSK1, TMEM234, EGFLAM, NBEAL2, MTCL1, NASP, CASR, PKHD1, PPP2R5A, ADAMTSL3, BNIP3L, IPO9, KANK1, USP49, PCYT1A, UNC5A, ANKRD52, LRRC4, AIM2, EIF5B, TMPRSS4, SPECC1L, PITPNM1, CNDP1, IGSF9, AGO4, SNUPN, RELN, BTAF1, SCN1A, NSMAF, RBM19, ELN, CAPN1, SLC2A7, ROCK2, ASH1L, TRAPPC8, CDCA7L, IFNGR1, CHIA, CYP4F12, PRRC2B, PWWP3B, KIAA1549, CDC5L, DHX35, XDH, PRKCD, CXCR4, ZNF407, MUC2, UNK, TVP23C, LZTS3, HGS, DMRT2, BTG2, ZNF497, OR51B2, MAP3K7CL, MROH2A, SPARCL1, PROSER1, XPO5, HPS6, CD22, DGAT1, NEK11, NXPE4, ACKR1, FOSL2, NCAPD3, VPS8, MED16, PRDM6, ANKMY1, PAX3, KMT2A, RAP1GDS1, HTR2A, IMP4, LRRIQ1, INHBB, PLOD1, CHTOP, OXA1L, ADRA1B, ALPI, C2, PTPRQ, RELB, KHDRBS2, LHFPL7, NDUFC1, OR4M2, ARID3B, MYOM2, PWWP2B, MNT, SRGN, TNIP1, ZNF79, MED1, ALX3, PCM1, XPC, GPER1, TAPT1, DDX56, PEA15, ZNF689, PACS1, COL6A5, WASL, C19orf44, ZNF518B, HDC, LRRTM4, PLPPR5, DOP1B, GRM1, ACOT9, TECTB, THAP9, DENND1B, MGA, ASAP1, RELCH, TET1, DOCK11, MED25, PML, GLB1L3, ZBTB33, CCNY, APLNR, ADRA2A, CA5A, CSF1R, SLC2A13, CHRNA1, GAPVD1, TBC1D8, DDX41, GART, DYNC2H1, WDR76, ADGRL1, MIPEP, HYKK, NECTIN2, FKBP6, ZNF565, TECPR1, IRGQ, COBL, CCDC110, BIRC6, DAPK1, GPR158, SRRM4, AGRN, TIMM23B, IGSF11, PPP6R3, WRN, C20orf203, CYP1B1, ITGB3, KIAA2012, CDC20B, SEMA3A, PTPRH, ITIH6, OVCH1, UBAC2, ASMTL, RPLP1, RRM2, SLC35D4, ARID4A, CRACD, CCDC157, BLMH, GLRA2, TAF4, KDM5B, TEX2, SCNN1G, ATG2B, CUL3, PTPN6, SLC24A5, FOXM1, ZNF844, PDAP1, ANK2, MINPP1, DST, SLC61A1, LARGE1, CEP131, NT5C3B, FTCDNL1, ABCC6, DUSP16, HECTD1, RREB1, PSMD12, RFX2, COL17A1, CRB1, MYO9B, PZP, THAP4, TNFSF14, HTR6, MAGEB5, CHST12, NUGGC, SPN, MAPKAPK2, TGM2, PSG11, FLII, KCNMA1, SLC25A19, ACE2, DNHD1, RALGAPA2, AQR, MRPL33, A3GALT2, ERG, EEF1AKMT2, OR5AN1, TRPA1, CIAO3, CSF3R, CDH3, CASP10, GJD3, MTMR4, SBNO1, SYNGAP1, METTL17, TVP23A, ADGRG4, EGR1, HELZ2, NAA15, TADA2B, PCNX2, CYP4B1, PNKP, KCNAB2, GPRASP1, FJX1, CNGB1, EIF4EBP2, SLC43A2, PIGO, KLHL7, AGAP3, HMCN1, IDI1, PIM3, NRAP, FAM216A, FSIP2, ATM, ADD1, ARHGEF3, NBL1, POLE, B3GALNT2, RSBN1, NEXMIF, ARAP1, TNFRSF8, ZNF480, PPP1R26, BAG3, TRMT1L, ADCYAP1, ZFC3H1, FAM120AOS, STK10, RRBP1, CFAP47, IGFBP5, THOC5, MYT1, FERMT2, NR1I3, MCM5, DZIP1L, ATP13A3, DAG1, GMPPB, MCM9, CPA4, HMGCR, CCNT1, CALCOCO2, UBE3B, RAB3GAP2, CDX1, ANKRD40, RFX7, CFAP74, HSPB8, CCDC28B, DCHS1, LEFTY1, SLC26A9, USP21, SCO1, CSGALNACT1, TRIM54, PHRF1, KIF13A, VCP, CYP4V2, ABCA7, UACA, EDC4, EXOC6, MYD88, KCNQ3, UBA1, UTP3, IFT140, HERC6, AKNA, GPR137B, SLC25A33, SPEG, DAAM2, GPRC5C, TMEM132E, RNF167, RXRA, ABL2, LMO7, ELMO3, OTOG, ITIH4, KMT5B, ALX1, ABCB11, TIAM2, MON1B, GALNT14, TET2, ADAM17, FBXL13, CCDC7, MID2, C2CD5, ELL2, SP140L, ASCC3, TTLL3, ARHGAP31, SGO2, HTR2B, OXCT1, KIF15, TRIP12, RAP1GAP, OCSTAMP, VSIG2, HSP90AB1, CPAP, MRPS2, PLD1, PCID2, ADAMTS20, PIWIL3, KRT18, PLEKHM1, MRC2, ANKRD17, ECPAS, DNAH12, HJURP, SLC35G3, KANSL3, HPX, PRPF8, GPR161, GPATCH1, MON2, IL4, NIPAL3, GNL3, NCOR2, FSTL4, MROH1, NBN, SMC4, RINL, WIZ, APBB2, VPS13A, MAGI1, PRKAR2B, EGR2, RIF1, SH3KBP1, OR5M10, NDST2, CTLA4, NLRX1, RNF17, GPR88, RICTOR, MYO5B, TMEM81, RAP1GAP2, TMF1, CLEC12B, CHRNB1, CDH13, IFNLR1, ARHGAP45, ECE1, PGBD2, NMNAT2, ERBB3, MAST4, KIZ, GALNT2, SIDT1, KIF5B, CCL4L1, PRPF31, RASEF, EEF2, ERC2, FBXO40, PHF3, SAE1, TJP1, NDC80, SECISBP2, ITGAX, P3H2, TMEM200A, ABHD18, CLK4, TRIM8, IGSF10, HMOX1, GUCY1A1, RXRG, ALS2, EIF2B4, MAB21L3, LRP4, MINDY4B, ECSIT, SPP1, MAPK8IP2, GTF3C1, TFAP2D, POSTN, TSLIG3B, SLC9B2, C3, SETDB1, MYO15A, GGA1, PLD2, SELENOI, CDK12, NEU3, MED29, THNSL1, HERC4, ANKHD1, PRR14L, SUN1, WWP2, SYT9, IKBKG, SHC2, KDM1A, IL33R, ENAM, HIRIP3, PASD1, WFDC13, MAPK13, CNOT2, EIF3L, SLC9A5, TBC1D19, ZNF862, NCALD, TNC, CMYA5, SLC30A5, HMGN1, CDH18, FPR3, SHKBP1, ADGRV1, RGL2, BICRAL, BCL2L14, TOMM40L, ABHD11, CDCP1, USP47, CD320, SORL1, WDR24, BTN2A2, USP36, KPTN, LTF, DAAM1, MAP1B, NAT8, SLC35A1, CACNA1S, OR51B4, GSTM2, ZRANB1, THOC2, CHD6, RCBTB1, MAP4, KCNK7, OSTF1, TMTC3, PLCH2, LPIN3, TBX1, GP1BB, SMG1, MYO6, CLSTN3, CARD6, PPP1R16A, MSLN, QRSL1, ZNF443, RSRP1, HLA-DRB5, FSAF1, CEP104, DHX58, F2RL3, CDNF, NECAB1, PRSS22, FDXR, CYP3A5, KMT2C, NELL2, UTP23, LGALS3BP, SMG6, NEURL2, CFAP54, ETNK2, SYNE1, A2ML1, ZGPAT, TC2N, TRPM3, OR5M8, LMOD2, TUT1, TOP2A, SLC6A11, COX15, GRK3, TTC5, VPS41, FGFRL1, POLD1, TFAP2E, KDR, RLF, FMNL1, ADCY6, MS4A1, SCAP, HSPA14, PRPS1, SLC9A1, HUWE1, OBSCN, CCDC186, IMPG1, IL17RB, TLN2, FBXO3, VIM, DPEP1, EXTL3, CPAMD8, COQ5, P4HA3, TRPC3, HSPA1L, ATP6AP1, MYO1C, OR5M3, MIF, AMBP, TSPOAP1, ZFHX4, R3HDM2, APOL2, UBLCP1, ATP8A1, STOX1, SPAG9, VIPAS39, SMPDL3A, ZNF180, NIBAN1, NIM1K, CNOT1, MTMR11, CLIC4, ACSF2, STAM, ZNF141, NPLOC4, MTAP, MOCS1, TBC1D2, CUBN, SETD2, NID2, GSR, LRRC71, FRS3, RAB1A, KCNG3, ABHD4, QSOX2, ZBTB38, VCAN, PLEKHG1, GLTPD2, DTNA, SRGAP1, ACOT4, UTP20, FAIM2, FER, PRPF18, MYO1F, TAX1BP1, SLC4A10, LACTB, XPNPEP1, MEGF9, CIDEA, NPAT, FOXO1, NPAP1, ANKRD36B, CSPG4, MED15, DNAJA3, CFAP44, CYFIP2, ERCC6L2, TADA1, KIF3B, CDH23, PDC, FRMD4A, CRYBG3, SF1, PDIA5, CRADD, COL4A2, TDRD10, FCER2, MMP7, USP35, PHEX, NPHP4, CEP170, LY75, NMI, CTDP1, FMNL3, TMEM237, CFL2, ARHGAP33, EPB41L5, SLC26A11, TMC4, DNAH9, EPB41, LSM11, RO60, NOS2, HEATR1, FCSK, KIF25, MAGI2, RPSA, ARL15, BAHCC1, APOB, BCORL1, ZNF213, ARHGEF37, GP5, ITGB1BP1, ADAM19, HAPLN1, FCRL5, REPS1, KCTD18, DENND1C, MPRIP, TTC38, TAPBPL, LAT2, DNAH11, TFAM, MIDN, RNF128, SOWAHD, HOXA4, KRT6A, UBN1, MAP7D2, CCND3, ELAPOR2, ZNF74, SUCLG2, PDZD4, RUSC1, BID, HELZ, DNAJB13, ZBTB40, CCDC148, HECTD4, ACE, OXR1, COL6A3, TTC16, VPS13B, DONSON, KATNB1, ITPKB, ZNF254, ARHGEF12, ATP13A4, HPS5, PLIN4, ATP6V1E1, CTTNBP2, SLC22A14, PHACTR4, TBC1D32, RORC, SKIL, VPS54, OR2F2, SERPINA12, DYNC2LI1, ANAPC7, CERS6, ADARB2, NXPH3, MTMR14, ACOXL, KCNQ2, FREM3, RAG2, SLC17A5, DPEP2, MYCBPAP, GDF5, NPTXR, NLRC5, CXXC4, COG5, ACACB, HLA-B, TRIM34, FARP1, KLK9, TMSB10, INTS1, CACUL1, APOBEC3G, TTC39A, RBP3, EPHA10, TOR1AIP1, OR2B6, CATSPERB, ADAD2, SCN2A, DYM, ZCCHC8, MYO16, SBNO2, NUDT15, GLA, CLIP2, LDLR, ERP29, IQSEC3, ITPR2, GAS2L2, MYH15, GPM6A, ADAM30, OR1C1, RIPOR2, RAD51AP1, AKT1, TAFA4, RABGAP1, MBD6, KCNA7, BTBD8, PRR23E, LCN8, LRRK1, FUT6, CANX, CDC7, SAFB2, GPR20, CCL24, DHH, GTF2F2, CHAF1A, ADGRE2, SERPINB10, ALG5, PLEKHH2, CERS5, SLC19A1, PIK3CG, MRPL2, PCNX1, C2CD2, LRP1, AK7, CD3G, HMCN2, TSC2, SLC23A1, DOCK4, SORCS1, MYO1E, MED19, PRMT5, MYO3B, BLVRA, TMEM132D, GRXCR1, GABRQ, MYH11, MROH7, IGDCC3, SIT1, HTR1B, RND2, CHRDL1, RDH13, BOD1L1, TNXB, TECTA, FAM135B, ANO4, GRIN2C, TMEM63B, ZNF596, CDH12, GSDMC, SH3GL3, FCRL4, CD63, DNER, CCHCR1, CFAP65, MALRD1, DPP9, ITPR3, TACR3, PDZRN4, ACSF3, ARHGEF17, ATP5MF, SYT5, WBP1, SRC, STRIP1, RSPH6A, ZNF799, ERBIN, APBB3, SPG11, CFHR3, PCDHGA8, PTPRA, TRAFD1, COL24A1, SHPRH, EXOC6B, NECAB3, NOL10, OR1K1, KCNMB1, THEMIS, APC2, CXCL6, ASB16, SPTB, TMEM25, COPS3, HERC1, TBC1D9B, KRT71, TMEM138, PIK3CA, NRDC, ZDHHC17, ARID4B, DZIP3, NBEA, CCDC177, DENND4A, ADGRA1, SERPINC1, HOXA11, PPM1L, MRPL14, DPP3, VAV1, UBASH3A, AKAP4, CLUH, PALM, PRELID3A, KLF7, SRRM1, ROS1, YBEY, GALNT6, LGSN, MSTN, SEPHS2, INO80, EXOSC2, MOCS2, CHLSN, DRP2, SLC3A1, BCAS3, ABI3BP, PTPRF, PARG, REV3L, TSFM, RAI1, ANKRD31, LRRC37A3, EPC2, RPL34, TAF8, UMODL1, KLHL22, RIMS1, CEMIP, IMPA2, CXCR6, ZC3H12C, TRAF3IP2, HNF1A, TBC1D3E, PLSCR4, ZNF260, SACS, EPHX2, MAPK14, WDR38, GSTP1, SYNM, CEP120, NVL, IRF9, SRL, ZFHX3, CBL, PDIA4, SLC7A4, PRRT3, PDGFRB, L3MBTL2, RAPGEFL1, PDGFD, KNG1, CHMP2A, ZNF274, REEP6, TMEM41B, CACHD1, SCRIB, PRODH, OR51T1, EPG5, RHBDL3, STARD13, MREG, ATP2C1, OTOP2, OR1B1, ATP8B1, SNX13, TSLIG3A, WBP2, MEX3D, NET1, CELSR3, SETX, ACADVL, BEST3, HBP1, SPEN, ATAD2B, MCCC1, IFIT1, FCHO1, FLOT1, GMNC, SLC6A16, DLAT, ZNF211, DLL1, MRPL15, ABLIM3, HELT, SLC20A1, CARD11, SLC7A2, RRP7A, ADAMTS19, GBP7, GC, LCP2, ABCA3, ZNF624, CATSPERE, EIF2A, GPR65, EDEM2, PPP1R13B, ARCN1, ANKRD13A, HNRNPA1L2, SLC7A13, SCARF2, C5, RIN2, TMEM26, MINDY4, L1TD1, PRKD2, CMIP, PLXNA3, EPHB3, ANKRD44, UBTF, LRRC3B, GRK2, KPNA6, SLFN13, CCDC171, KCNH1, ATP2B2, PGR, WASF1, NWD1, TTC24, NEUROG3, CABYR, SPOCD1, PDXDC1, SLC35F4, RPS17, RNF213, CDC50A, OLFML2B, MPDZ, NAPSA, PDXK, EPOP, DENND5B, OR2D2, CCND1, ABCA1, MTIF2, BRSK2, CEMIP2, ASCC2, LCT, IL10RB, METTL9, HSF1, ACLY, RPP40, CADPS, RBM22, ALB, SDAD1, ABCF3, FERMT1, AP2B1, GARNL3, PDHX, OR2M2, BAIAP2, TRIM15, EPB41L3, ATF2, OR51E1, CD86, RBBP8, TFRC, LSM1, LIMK2, NBEAL1, SLC46A1, RGR, ZFYVE26, KNTC1, ZBP1, TRERF1, FASN, BCL11A, RAPGEF6, COL13A1, TMEM131L, DNAH5, CYP2B6, LAT, AKNAD1, MGAM, ATG4C, AMPD2, DDX17, ZNF600, AHSG, SCAND3, PCDHB6, CASP5, PARP1, KNL1, GOT1, ABCA2, SLC8A3, GRTP1, TRIM75, SKIC3, GPR176, TMEM132C, DISP3, RIPK4, BPIFB6, TMLHE, RYR2, LGI1, PLEKHO2, SLC71A2, AKAP12, S1PR2, PLAUR, EFCAB5, ITGAE, PAK6, RAC3, PRPF38B, SLFN12, OBP2A, TTI1, PBOV1, C22orf42, GID4, SFXN5, INPP5F, GALR2, CYFIP1, KANK3, DGKH, PLXNC1, HERC3, CDH17, RETREG3, ABCC1, SRA1, COG2, DCTN1, FRK, NUP214, NUP188, ELAC2, MCM6, SYNPR, GNA12, ABCC8, DNAH14, GLB1L2, BFSP1, SLC9D1, ARHGEF11, VPS33B, UGT2A1, FAM193A, ADCY5, KRT84, SNX7, ZNF618, SPTBN2, MEOX2, ARSG, ZNF627, SLC39A11, FDX2, CEP350, USP34, AP3B1, ATR, DCT, ITGA5, ABI1, FSHR, KLF10, ZFYVE16, ACAN, URB2, KRR1, AGO2, BDKRB2, SRBD1, CPSF1, MAML1, KCNS3, ARHGAP19, WDR97, TAOK3, PDHA2, RMDN2, USP54, RPGRIP1, ESCO2, ABCA5, FOXL1, KRABD1, IGDCC4, MYO5C, JAK1, EYA3, ADNP2, LAMP1, SDK1, PARP9, APOBEC4, PGLS, GALNT5, MARCKSL1, TMEM87A, SERPINE1, GZMB, ARMCX4, PDGFRA, FOXA1, SVEP1, DSC1, VPS45, RYR1, CARNS1, KMT2B, PPP1R21, EIF2AK1, TOM1L1, ADGRA2, HDAC6, TRPM1, ABCC5, MANEA, SMOC2, PRORP, FUT8, PIK3R6, CLU, ADCY10, DBF4, EVC, GRIA3, TLR3, ADAM21, ANO10, GFRA1, TEP1, PRDM8, GOLIM4, TMEM51, TSC22D4, CHRD, MASTL, NIPBL, COL1A2, DNMT1, TP53BP2

Column: mmc3.xlsx-Samples_external_validation-Unnamed_16
Genes (61): BMP10, RYR3, NR1D1, FGA, DNAH17, PELP1, MED13, LAX1, TRPC7, PRP4K, BCAP29, TTBK1, XPNPEP2, RB1, QTMAN, APC, HDAC9, AGO2, ABCB8, MS4A1, ERI3, DLGAP2, MPP2, CACNA1F, WBP2NL, AP1G1, RING1, PTPN23, OR5AN1, ARHGEF16, ALDH1A3, TASOR2, IL10RB, KIF2A, FSIP2, ARID2, LRRC14, IRF2BP2, EIF3M, ANKRD33B, TRMT10C, DNLZ, TBC1D1, TMEM41B, KCTD6, DENND4A, COL6A6, PDZD9, MT-CYB, SLC8A3, HELB, EHD4, FBH1, SPECC1L, TMEM237, TMPRSS6, RBP3, DCAF1, FTH1, TENM3, NALF1
